Source: Rummagene, which extracts columns of genes from supplementary tables. Genes are given as human symbols even where the study used another organism, and not in the table's order.

Genes (5): C2, C3, C4A, CD4, SLC25A5
Column: ppat.1011980.s002.docx-2-Biological_replica_ID

Paper: PMC11075835
